Paper: PMC10903913
Source: Rummagene, which extracts columns of genes from supplementary tables. Genes are given as human symbols even where the study used another organism, and not in the table's order.

Column: pone.0299543.s001.docx-0-Gen
Genes (15): HGD GPT ASPG HAL BCAT2 TAT OTC PPM1K DLD GSTZ1 SHMT1 PRODH MTR GCKR SLC7A9

Column: pone.0299543.s001.docx-1-Gen
Genes (16): TAT GSTZ1 ASPG OTC HGD PPM1K SLC1A4 HAL SHMT1 DLD GPT GCKR PRODH MTR SLC7A9 BCAT2

Column: pone.0299543.s001.docx-2-Gen
Genes (9): DLD TAT HAL SLC7A9 BCAT2 PRODH HGD GCKR PPM1K

Column: pone.0299543.s001.docx-3-
Genes (11): HAL BCAT2 GEN1 TAT PRODH SLC7A9 GCKR HGD GPT DLD PPM1K
